Paper: PMC8324497
Source: Rummagene, which extracts columns of genes from supplementary tables. Genes are given as human symbols even where the study used another organism, and not in the table's order.

Column: main.nxml--IC
Caption: nM, compared to IC50 values of >10,000 nM in cell lines without the mutations (**Table 1**)  IC50 values for representative RAS and RAF mutant cell linesMutation (RAS pathway)BRAFHRASKRASNRASPTENPIK3CAEGFRHER2Other
Genes (8): BRAF EGFR ERBB2 HRAS KRAS NRAS PIK3CA PTEN
